Gene lists read by software from the paper's tables and supplementary files (Rummagene). Names were converted to human gene symbols, whatever the organism studied; row order is not kept.

Genes (21): IL15 IL2 CCL2 EGF IL13 CXCL10 IL10 IL1B VEGFA IL7 CSF3 TNF IL9 IL3 IFNA1 CCL7 IL6 IL17A IL5 FGF2 IL4
Column: acn30002-0012.nxml--Unnamed_0

Paper: PMC4301670
